Gene lists read by software from the paper's tables and supplementary files (Rummagene). Names were converted to human gene symbols, whatever the organism studied; row order is not kept.

Genes (9): ANXA2, CD1C, MICB, PROCR, BTNL3, CD1D, EPHA2, MICA, MR1
Column: ADVS-11-2306364-s001.xlsx-Table_S3-Supplementary_table_3_Gene_list_of_published_Vδ2neg_T_cell_ligand

Paper: PMC10987121
